Paper: PMC3074206
Gene lists read by software from the paper's tables and supplementary files (Rummagene). Names were converted to human gene symbols, whatever the organism studied; row order is not kept.

Column: NIHMS251599-supplement-2.xls-up-regulated-Unnamed_2
Caption: Chi-Square Test (http://people.ku.edu/~preacher/chisq/chisq.htm), respectively. The list of all genes analyzed is provided in the **supplementary dataset**
Genes (1384): A4GALT AAAS AARS1 AASDHPPT ABCA7 ABCB6 ABCD3 ABCE1 ABCF2 ABHD11 ABHD8 ABI3 ABI3BP ACER3 ACOT13 ACOX2 ACSL1 ACSL4 ACSS2 ACTA1 ACTG2 ACVR2B ACY1 ADAM32 ADAM9 ADAMTSL5 ADARB1 ADGRG2 ADK ADRM1 AHCTF1 AHRR AIFM1 AIM2 AIMP2 AK2 ALDH2 ALDH3A1 ALDH5A1 ALG10B ALG13 ALG14 ALK ALS2CL ALYREF AMOTL2 AMPD2 ANGPT1 ANGPT4 ANGPTL2 ANLN ANXA13 ANXA3 ANXA8 AP3M1 APBB1IP APCDD1 APOBEC1 AQP5 AREG ARF6 ARG2 ARHGDIG ARHGEF2 ARHGEF28 ARHGEF6 ARPC5L ARRB2 ARRDC4 ASB13 ASCC2 ASF1B ASNS ATAD2 ATAD3A ATE1 ATF3 ATL2 ATL3 ATP10D ATP1A1 ATP1B1 ATP1B3 ATP2A3 ATP6AP2 ATP6V1C2 ATP8B1 AURKA B4GALT4 BAAT BAK1 BATF BAZ1A BCAR3 BCL2 BCOR BDKRB1 BHLHE40 BICC1 BID BIRC5 BLM BLTP3A BLVRB BMPER BMPR1B BOK BOP1 BRCA1 BRCA2 BRD2 BRD9 BRIP1 BRIX1 BSDC1 BTBD10 BTG3 BTG4 BUB1B BUB3 BZW2 C1GALT1 C1GALT1C1 C3 CAB39L CALML4 CAMKK1 CAMKK2 CAMP CASP1 CASP4 CAVIN2 CBLN1 CBR3 CBX7 CCDC3 CCDC68 CCDC77 CCDC82 CCDC85B CCDC92 CCK CCL17 CCL2 CCL25 CCL3 CCL5 CCL7 CCN1 CCN2 CCN5 CCNA2 CCNB1 CCNE1 CCNE2 CCNG2 CCNT1 CD14 CD151 CD24 CD320 CD40 CD53 CD68 CD74 CD9 CD93 CDC123 CDC20 CDC25A CDC25B CDC42EP3 CDC45 CDC6 CDC7 CDCA2 CDCA3 CDCA4 CDCA5 CDCA7 CDCA8 CDH17 CDK2AP2 CDK8 CDKN2A CDKN2D CDR2 CDT1 CEBPB CELF1 CELF4 CENATAC CENPA CENPH CENPI CENPK CENPL CENPM CENPN CENPP CENPQ CEP43 CEP55 CEP57 CERT1 CES1 CFL2 CFP CFTR CGNL1 CH25H CHAC1 CHAF1A CHAF1B CHCHD10 CHCHD4 CHD1 CHD5 CHEK2 CHI3L1 CHKA CHORDC1 CHRNB1 CHST1 CHST11 CHST7 CHTF18 CHUK CIAPIN1 CIB2 CKAP2L CKLF CLDN23 CLK3 CLN5 CLOCK CLP1 CLPP CLPTM1L CLSPN CMPK1 CMTM4 CMTM8 CNOT6L COBLL1 COL4A6 COPG1 COQ10B COX17 COX18 COX5A CPNE8 CPXM2 CRABP2 CRELD2 CREM CRIM1 CRLS1 CRY2 CRYBA4 CRYL1 CSE1L CSF2 CSGALNACT1 CSNK1E CSPG4 CSRNP1 CSTF1 CTDP1 CTH CTNND2 CTPS1 CTSC CTSW CTSZ CXADR CXCL1 CXCL10 CXCL2 CXCR6 CYCS CYP39A1 CYP51A1 CYSLTR1 DBF4 DBNDD2 DBP DBR1 DCBLD1 DCK DCUN1D5 DDIT3 DDOST DDX19B DDX27 DDX39A DDX46 DEDD2 DEK DENR DEPDC1B DESI1 DGAT2 DHRS1 DHRS7 DHX37 DHX38 DIO3 DIRAS2 DIS3 DLGAP5 DLK2 DLL1 DNAJA2 DNAJB6 DNAJB9 DNAJC2 DNAJC8 DNASE1L1 DNMT1 DNMT3L DOK4 DONSON DPH2 DSCC1 DSN1 DTNB DTNBP1 DTWD1 DUSP1 DUSP14 DUT DVL1 E2F3 E4F1 EBF1 EBNA1BP2 ECE1 ECE2 ECI1 ECSIT EDA EDN1 EEF1E1 EFNA1 EIF2B1 EIF2B2 EIF2B4 EIF3D EIF3G EIF4E EIF4E2 EIF4E3 EIF5 ELL2 ELL3 ELOVL4 EMC2 ENAH ENO3 ENPP1 ENPP2 ENPP4 EPDR1 EPHA2 EPHA3 EPHB2 EPN2 EPS15 EPS8L2 EREG ERI1 ERICH1 ERLIN1 ERMP1 ERO1B ESCO2 ESD ESPL1 ETHE1 ETV4 EVA1A EVI2A EXOC3 EXOG EXOSC10 EXOSC2 EXOSC6 EXOSC7 EXOSC8 F11R F8A1 FAAH FAM120B FAM20A FANCD2 FAR1 FARSB FASTKD1 FASTKD4 FASTKD5 FBXO2 FBXO4 FEN1 FGD6 FGF10 FGF21 FGF7 FGF9 FHL1 FIGN FIGNL1 FKBP11 FKTN FLYWCH2 FOXA1 FOXD1 FOXF2 FOXM1 FOXO1 FOXQ1 FOXRED1 FOXS1 FPGS FRAT2 FRRS1 FSD1 FST FTSJ1 FTSJ3 FXYD5 FZD8 GABPB1 GADD45A GADD45B GADD45G GALNT13 GALNT15 GALNT3 GAP43 GAR1 GAS6 GBA1 GCH1 GCHFR GCLM GCNT2 GDNF GEM GEMIN5 GEMIN6 GFM1 GFOD1 GINS3 GINS4 GJB2 GJB3 GJB4 GLE1 GLRX GLTP GMDS GMNN GNA14 GNG12 GNL2 GNL3 GNL3L GOLM2 GPANK1 GPATCH4 GPC2 GPN2 GPN3 GPR137B GPRC5A GPT2 GPX1 GRB10 GRB14 GRK5 GRPEL1 GSTA1 GSTT4 GTF2F1 GTF2F2 GTF2H1 GTF3A GTF3C4 GTPBP1 GTPBP2 GTPBP4 H1-2 H2AC11 H2AC12 H2AC15 H2AC21 H2AC8 H2AZ1 H2BC11 H2BC12 H2BC14 H2BC15 H2BC9 H4C8 H4C9 HACD3 HAGH HAGHL HASPIN HAT1 HAX1 HBEGF HCAR2 HCCS HDAC4 HDDC2 HEATR1 HEATR3 HEXB HEY1 HGH1 HHIP HIGD2A HMBS HMGN5 HMOX1 HOXA11 HOXA4 HOXD10 HOXD13 HOXD8 HP HPRT1 HS3ST1 HSCB HSD11B1 HSD17B10 HSD17B8 HSP90AA1 HSPA1A HSPA4 HSPA4L HSPA5 HSPB1 HSPB6 HSPBAP1 HSPH1 HTATIP2 HTRA2 HYOU1 IARS1 IBTK ICOS ID1 ID3 IDE IDI1 IER3 IFRD1 IFRD2 IGFBP2 IGFBP5 IGFBP7 IGSF1 IL11 IL13RA2 IL15 IL19 IL1A IL1RAP IL1RN IL33 IL36A IL6 ILF2 IMP3 IMPDH2 INCENP INHBA INSL6 INTS11 INTS6L IP6K3 IPO5 IPPK IQGAP3 IRAG1 IRAK2 IREB2 IRGM IRS2 IRX3 ITGA1 ITGA3 ITGA5 ITGA6 ITGB7 ITIH2 ITPR2 ITPRIP IVNS1ABP JADE1 JAM2 JUNB KANK1 KARS1 KCNF1 KCNJ15 KCNJ2 KCNK2 KCNK3 KCTD6 KDM1B KHDRBS3 KIF15 KIF18A KIF21A KIF22 KIF23 KIF2C KIF4A KIF5C KIFC2 KIRREL1 KLC1 KLF5 KLHL13 KLHL15 KLHL27 KLK8 KMT5A KNG1 KNTC1 KPNA2 KRAS KRIT1 KRT19 KRT23 KRT7 L2HGDH L3MBTL2 LAMA1 LAMB2 LAMC2 LAT2 LATS2 LBR LCN2 LCTL LEMD2 LGALS3 LHX2 LIF LIG1 LIMK1 LIMS2 LIN54 LMBR1 LMCD1 LPIN2 LPIN3 LRRC1 LRRC8C LRRC8D LRRK2 LSM2 LSM5 LTBP1 LUZP1 LY6S LY96 LYAR LYNX1 LYPD6B M6PR MAD2L1 MAD2L1BP MAD2L2 MAFF MAFK MAGOH MAPDA MAPK12 MAPK6 MARK3 MAST2 MC5R MCF2L MCM10 MCM2 MCM3 MCM4 MCM5 MCM7 MCPH1 MCUB MDN1 MECR MED10 MED30 MED4 MELK MEMO1 MEOX1 MFAP3L MFAP5 MFSD2A MFSD8 MGLL MIA2 MICAL3 MID1IP1 MKNK1 MKX MLLT11 MLST8 MLX MME MMGT1 MMP10 MMP13 MMP17 MMP3 MOCOS MOCS2 MOSPD1 MRE11 MREG MRM3 MRPL18 MRPL28 MRPL33 MRPS18B MRPS28 MRPS30 MRTO4 MSX1 MTBP MTERF3 MTHFD1 MTHFD2 MTMR3 MTPN MTREX MTSS1 MTUS1 MUC1 MUSTN1 MYBBP1A MYBL2 MYCBP2 MYCL MYL10 MYO5A MYOM1 MYSM1 NADK NANOS1 NAPB NASP NCAPD3 NCAPG2 NCAPH NDC1 NDC80 NDE1 NDRG3 NEDD9 NELFCD NEO1 NET1 NEU1 NFATC2IP NFKBIA NFRKB NHERF1 NHLRC1 NHP2 NIBAN2 NIF3L1 NINJ1 NIP7 NIPSNAP3A NKD2 NMRAL1 NOB1 NOL10 NOMO1 NOP14 NOP56 NOS2 NOTUM NPY1R NQO2 NR1D2 NR1H3 NR4A2 NR6A1 NRARP NRG1 NRM NRN1 NSF NSG1 NSUN2 NSUN4 NSUN5 NT5E NUBP2 NUDCD1 NUDT12 NUDT19 NUDT5 NUP133 NUP160 NUP93 NUPR1 NUS1 NUSAP1 NXT1 NXT2 OASL OGFOD1 OGG1 OLA1 OLFM1 OPLAH OPTN ORC1 ORC5 ORC6 ORM1 ORM2 OSBPL6 OSGEPL1 OSGIN1 OTUB2 OTX1 OXR1 OXSR1 P3H1 PAK1IP1 PAM PAN2 PANK4 PARP16 PARP2 PATZ1 PBK PCCA PCGF1 PCNA PCOLCE2 PCSK9 PDE4D PDGFB PDGFRL PDIA5 PDIA6 PDLIM1 PDSS1 PDXP PER2 PEX7 PF4 PGP PHF5A PHKG2 PHOSPHO2 PHTF2 PI16 PI4K2B PIF1 PIGF PIK3CB PIM3 PITPNB PITPNC1 PITPNM1 PKIA PKMYT1 PKN2 PKN3 PLA1A PLA2G12A PLA2G6 PLAA PLAC8 PLAUR PLEK PLEKHA3 PLEKHA8 PLEKHB2 PLEKHG3 PLIN4 PLK1 PLK3 PLK4 PLOD3 PLPP3 PLSCR1 PLSCR2 PLXNA2 PMF1 PMVK PNPLA2 PNPLA6 PNRC2 POLD1 POLD2 POLE POLE4 POLR1A POLR1D POLR1E POLR3H PON3 POP4 POP5 POR POU2F2 PPAN PPAT PPBP PPID PPIE PPIF PPM1G PPP1CC PPP1R15B PPP1R8 PPP2R5C PPP2R5D PPP4R4 PRC1 PREB PRELID3B PRF1 PRG2 PRIM2 PRIMPOL PRKAR2A PRKAR2B PRKD1 PRKRIP1 PRKX PRMT5 PRPF3 PRPS1 PRSS16 PRSS27 PSCA PSIP1 PSMB2 PSMC2 PSMC4 PSMD10 PSMD5 PSMD7 PSMD9 PSTPIP1 PTGER2 PTGES2 PTGS2 PTK2B PTPN1 PTPN22 PTPRK PTRH1 PTTG1 PTX3 PUM2 PUS1 PUS3 PVR PXYLP1 QTMAN QTRT1 RAB11FIP3 RAB27B RAB31 RAB3D RABGEF1 RABGGTB RAD1 RAD17 RAD18 RAD54L RAD9A RANBP3L RANGAP1 RAP1GAP2 RASGRP3 RASL11A RASL12 RASSF1 RASSF5 RBL1 RBM15 RBP4 RCAN1 RCAN2 RCAN3 RCC1 RCL1 RDH12 RECQL4 REEP4 REEP6 RELA REXO2 RFC3 RFC4 RFC5 RFFL RFTN1 RFX2 RFXAP RGS16 RGS4 RGS8 RHBDD1 RHBDL2 RHEB RHEBL1 RHOJ RIBC1 RIDA RIPK2 RNASEH2C RNASET2 RNF11 RNF44 RNF6 RNPS1 RORA RPA1 RPA2 RPIA RPL13A RPN2 RPS16 RRAGA RRAGB RRM2 RRM2B RRP12 RRP15 RRP1B RRP9 RRS1 RSPO2 RSPO3 RUVBL2 RXRA S100A3 S100A7A S100A8 SAA4 SAG SAMHD1 SBDS SCG5 SCMH1 SCRIB SDCBP2 SEC11C SEC22C SEC23IP SECISBP2 SELP SEMA3A SEMA3C SEMA3E SEPHS2 SERGEF SERPINB2 SERPINE2 SERPINI1 SETD1A SETD6 SETDB2 SFRP2 SGF29 SGK3 SGMS2 SGO1 SGTB SH3BGRL2 SH3YL1 SHCBP1 SHMT2 SIM2 SKP2 SLC11A1 SLC11A2 SLC12A7 SLC15A3 SLC17A5 SLC20A1 SLC22A4 SLC25A12 SLC25A15 SLC25A19 SLC25A25 SLC25A28 SLC25A33 SLC25A37 SLC25A5 SLC26A6 SLC29A1 SLC2A13 SLC2A6 SLC30A4 SLC33A1 SLC35C1 SLC39A14 SLC45A3 SLC45A4 SLC46A3 SLC4A8 SLC52A1 SLC5A6 SLC6A12 SLC6A9 SLC71A2 SLC7A11 SLC7A2 SLC7A3 SLC7A6OS SLCO2A1 SLCO3A1 SLCO4A1 SLIT2 SLPI SMAD6 SMC1A SMG5 SMN1 SMOC1 SMOX SMPD3 SMPDL3B SMURF1 SNAPC3 SNAPC4 SNRPB SNTA1 SNU13 SNUPN SNX18 SNX7 SNX8 SNX9 SOAT2 SOCS2 SOCS4 SOCS7 SOD2 SOD3 SORD SPAG1 SPAG5 SPAST SPC24 SPC25 SPDL1 SPEN SPINK2 SPINK6 SPNS1 SPRY3 SQOR SRD5A1 SRGAP3 SRM SRPK1 SRPRA SRSF4 SRXN1 SSH1 SSH3 SSX2IP ST3GAL1 ST6GALNAC4 STAMBPL1 STARD13 STARD3NL STBD1 STEAP1 STEAP4 STK24 STK38L STK4 STRBP STX1A SULF1 SUPT5H SURF2 SUV39H1 SVEP1 SYN1 SYNGR3 SYT11 SYT8 SYTL2 TACC1 TAF12 TAF15 TAF1D TAF3 TAF5 TAF5L TAF7L TAGAP TANK TARS1 TASP1 TATDN2 TBC1D9 TBP TCF19 TDRD6 TEC TENT2 TFDP2 TFRC THAP3 THBS1 THG1L THSD1 TIA1 TIMELESS TIMM10 TIMM50 TIMP1 TIPIN TIRAP TK1 TKT TLE1 TLR2 TM4SF1 TMED1 TMED8 TMEM120B TMEM121 TMEM128 TMEM14C TMEM161A TMEM161B TMEM167A TMEM171 TMEM38B TMEM45A TMEM50B TMEM62 TMEM68 TMEM81 TMEM86A TMEM87A TMEM97 TMIE TMOD3 TMT1B TMTC2 TMTC4 TNFAIP3 TNFRSF12A TNFRSF21 TNFSF11 TNNC1 TNXB TOB2 TONSL TOP2A TOR1A TOR1B TOR2A TPD52 TPD52L1 TPH2 TPMT TPX2 TRAPPC12 TREM2 TRIB3 TRIM39 TRIM47 TRIP6 TRMT1 TRMT10A TRMT6 TSHZ3 TSLIG1 TSLP TSPAN12 TSPAN17 TSPAN2 TSPAN7 TTC13 TTC7A TTC9 TTF2 TTK TTLL11 TTLL4 TUBA1C TUBG1 TWF1 TXN2 TXNDC12 TXNIP TXNRD1 TXNRD3 TYK2 TYMS UBE2C UBE2K UBE2T UBE4A UBL4A UBXN6 UCHL1 UCHL3 UCHL5 UEVLD UMPS UNC13B UNC5B UNC5C UNC93B1 UPP1 USP1 USP10 USP19 USP39 USP45 UTP11 UTP15 UTP4 VAC14 VARS1 VBP1 VCAN VEGFA VEPH1 VKORC1L1 VMA12 VMP1 VPS11 WDHD1 WDR3 WDR46 WDR5 WDR62 WDR75 WDR76 WFS1 WHRN WNT5A WTIP WWC1 WWP1 XDH XKR8 XPO4 XPO5 XRCC4 XRCC6 YAF2 YIPF2 YRDC ZBTB14 ZBTB7C ZC3H12A ZC3H12B ZCCHC9 ZHX2 ZNRF1 ZNRF2 ZW10 ZXDA

Column: NIHMS251599-supplement-2.xls-up-regulated-Unnamed_7
Caption: Chi-Square Test (http://people.ku.edu/~preacher/chisq/chisq.htm), respectively. The list of all genes analyzed is provided in the **supplementary dataset**
Genes (141): ACTG2 ASF1B ATL3 BICC1 BIRC5 BTG4 C3 CBR3 CCN5 CD14 CD93 CDC42EP3 CDC7 CDCA5 CDCA8 CDR2 CENPH CENPI CENPN CENPQ CFP CH25H CHI3L1 CHKA CHST7 CHTF18 CIAPIN1 CLSPN COPG1 COQ10B CXCL1 CXCL10 CYP51A1 DDX46 EDN1 EIF4E2 EMC2 EPS15 F8A1 FEN1 FGF7 FGF9 GAS6 GCH1 GCLM GEMIN6 GINS3 GLE1 GRK5 H1-2 H2AC21 H2BC11 H2BC14 H2BC15 H2BC9 HASPIN HCCS HGH1 HP IDI1 IGFBP2 IGFBP7 IL33 INTS11 IRAK2 ITGA1 LCN2 LIG1 MAD2L1 MCM10 MCM5 MEOX1 MID1IP1 MMP13 MMP3 MTHFD1 MTMR3 NDC80 NFKBIA NHP2 NOL10 NOP56 NUDT19 NUP93 PBK PCNA PCOLCE2 PDGFRL PLAC8 PLK4 PLPP3 PLSCR1 PLSCR2 PMF1 PMVK POP5 PPBP PRF1 PRMT5 PTX3 RAD1 RANGAP1 RBL1 RHBDL2 RIPK2 RNASEH2C RPA2 RRM2 RRP12 RSPO2 S100A8 SAMHD1 SEMA3C SLC25A5 SLC2A6 SLC46A3 SLC7A2 SLCO2A1 SLIT2 SLPI SMPDL3B SNAPC4 SNX7 SOD2 SPAG5 SPC25 SPDL1 SRM SVEP1 TCF19 TEC THAP3 THBS1 THG1L TMED8 TMEM97 TNFRSF12A TUBG1 UBE2T WDR75 ZXDA

Column: NIHMS251599-supplement-2.xls-up-regulated-Unnamed_13
Caption: Chi-Square Test (http://people.ku.edu/~preacher/chisq/chisq.htm), respectively. The list of all genes analyzed is provided in the **supplementary dataset**
Genes (224): ABCF2 ABI3BP ACTG2 ALYREF ASF1B BIRC5 BOP1 BRCA2 BTG4 BUB3 C3 CBR3 CCK CCL2 CCL5 CCL7 CCN2 CCNE1 CD93 CDC123 CDC20 CDC42EP3 CDC45 CDC6 CDC7 CDCA2 CDCA5 CDCA8 CENPH CENPI CENPM CENPN CENPQ CEP43 CH25H CHAF1A CHAF1B CHCHD4 CHI3L1 CHST7 CHTF18 CIAPIN1 CLSPN COPG1 COQ10B COX18 CRIM1 CSE1L CXCL1 CXCL10 CYCS CYP51A1 DCBLD1 DDX46 DLK2 DNMT1 DPH2 DUT EBNA1BP2 EDN1 EEF1E1 EIF4E2 EPHA2 ESCO2 ESPL1 ETV4 EXOSC2 EXOSC6 F8A1 FANCD2 FASTKD4 FEN1 FKTN FOXM1 FST FTSJ3 GAS6 GCH1 GEMIN6 GPATCH4 GRK5 GTPBP1 H1-2 H2AC11 H2AC12 H2AC15 H2AC21 H2BC11 H2BC12 H2BC14 H2BC15 H4C9 HASPIN HCCS HEATR1 HGH1 HP HTRA2 HYOU1 ID1 IDI1 IGFBP2 IGFBP7 IL33 INCENP IQGAP3 ITGA1 KIF22 KIF2C KIF4A L3MBTL2 LCN2 LIG1 LYAR MAD2L1 MCM10 MCM2 MCM3 MCM5 MDN1 MEOX1 MFSD2A MID1IP1 MMP13 MMP3 MRM3 MRTO4 MTHFD1 MYBBP1A NCAPD3 NDC1 NFKBIA NHP2 NOL10 NOP56 NUDT19 NUP93 PBK PCNA PCOLCE2 PDGFRL PDSS1 PKMYT1 PLAC8 PLPP3 PLSCR1 PLSCR2 PLXNA2 PMF1 PMVK POLD1 POLD2 POLE POLR1E POP5 PPBP PPM1G PRKAR2A PTX3 RAD18 RAD54L RANGAP1 RASGRP3 RCC1 RCL1 REXO2 RFC5 RNASEH2C RPA1 RPA2 RRM2 RRP12 RRP15 RRP1B RRP9 RRS1 RSPO2 S100A8 SAMHD1 SEMA3C SLC15A3 SLC25A33 SLC25A5 SLC2A6 SLCO3A1 SLIT2 SLPI SMPDL3B SNAPC4 SOD2 SPAG5 SPC24 SPC25 SPDL1 SRM SRPK1 SVEP1 TCF19 THAP3 THBS1 TIMM10 TK1 TMED8 TMEM62 TMEM97 TNFRSF12A TONSL TOP2A TOR1B TRMT6 TTF2 TTK TUBG1 TWF1 UMPS USP1 USP19 VAC14 WDR46 WDR75 WWC1 XDH XPO5 YRDC

Column: NIHMS251599-supplement-2.xls-up-regulated-Unnamed_19
Caption: Chi-Square Test (http://people.ku.edu/~preacher/chisq/chisq.htm), respectively. The list of all genes analyzed is provided in the **supplementary dataset**
Genes (107): ACTG2 ASF1B BIRC5 BTG4 C3 CBR3 CD93 CDC42EP3 CDC7 CDCA5 CDCA8 CENPH CENPI CENPN CENPQ CH25H CHI3L1 CHST7 CHTF18 CIAPIN1 CLSPN COPG1 COQ10B CXCL1 CXCL10 CYP51A1 DDX46 EDN1 EIF4E2 F8A1 FEN1 GAS6 GCH1 GEMIN6 GRK5 H1-2 H2AC21 H2BC11 H2BC14 H2BC15 HASPIN HCCS HGH1 HP IDI1 IGFBP2 IGFBP7 IL33 ITGA1 LCN2 LIG1 MAD2L1 MCM10 MCM5 MEOX1 MID1IP1 MMP13 MMP3 MTHFD1 NFKBIA NHP2 NOL10 NOP56 NUDT19 NUP93 PBK PCNA PCOLCE2 PDGFRL PLAC8 PLPP3 PLSCR1 PLSCR2 PMF1 PMVK POP5 PPBP PTX3 RANGAP1 RNASEH2C RPA2 RRM2 RRP12 RSPO2 S100A8 SAMHD1 SEMA3C SLC25A5 SLC2A6 SLIT2 SLPI SMPDL3B SNAPC4 SOD2 SPAG5 SPC25 SPDL1 SRM SVEP1 TCF19 THAP3 THBS1 TMED8 TMEM97 TNFRSF12A TUBG1 WDR75

Column: NIHMS251599-supplement-2.xls-down-regulated-Unnamed_2
Caption: Chi-Square Test (http://people.ku.edu/~preacher/chisq/chisq.htm), respectively. The list of all genes analyzed is provided in the **supplementary dataset**
Genes (1454): ABCD1 ABHD12 ABHD4 ACADL ACADVL ACCS ACLY ACP3 ACSF3 ACTB ACTN3 ADAMTS1 ADAMTS16 ADAMTS2 ADAMTSL4 ADAR ADCY1 ADCY7 ADD1 ADGRA2 ADNP ADRB2 ADSS1 ADSS2 AEBP1 AFG1L AGO2 AGTRAP AHDC1 AHNAK AHNAK2 AK1 AK3 AKAP12 AKAP7 ALCAM ALDH3B1 ALDH4A1 ALDH6A1 ALX1 ALX4 AMDHD2 AMIGO2 AMMECR1L ANGPT2 ANGPTL1 ANGPTL4 ANK3 ANKFY1 ANKRD46 ANKS6 ANO1 ANXA1 ANXA6 AOC3 AP1B1 AP3D1 AP4S1 APAF1 APBB2 APP APPL2 AQP1 AR ARAP3 ARF5 ARHGAP10 ARHGAP22 ARHGAP35 ARHGDIB ARHGEF15 ARHGEF19 ARHGEF4 ARID2 ARL1 ARL3 ARL6 ARL6IP1 ARL8A ARMC9 ARMCX1 ARMCX6 ARNT2 ARPP19 ARSB ARTN ARX ASAH2 ASB3 ASCC1 ASF1A ASL ASPHD2 ATF5 ATF7 ATG3 ATN1 ATP2C1 ATP5F1A ATP5F1E ATP5MC2 ATP6V0E2 ATP7A AXIN2 B3GALT4 B3GALT6 B3GNT3 B3GNT5 B3GNT6 B9D1 BACE1 BACH2 BAD BAG3 BASP1 BBC3 BBX BCAP29 BCL2L11 BCL9L BCLAF1 BCS1L BDH2 BET1L BLCAP BLMH BLOC1S5 BMF BMP1 BMP3 BMPR1A BNC2 BNIP3L BRDT BRWD1 BSCL2 BTBD1 BTC BTG1 BTRC C12orf57 C1QTNF12 C2 C2CD3 CACHD1 CACNA1G CACNG7 CADM1 CALCOCO1 CALD1 CALM3 CAMK2B CAMK2G CAP1 CAPG CAPN1 CAPN2 CAPN5 CAPN6 CAPSL CAV1 CAVIN1 CAVIN3 CBARP CBLB CBX8 CCDC125 CCDC80 CCDC85B CCDC90B CCDC91 CCL11 CCL27 CCM2 CCN4 CCNDBP1 CCNG1 CCS CCT2 CD164 CD200 CD248 CD276 CD34 CD81 CD82 CDC37 CDC42EP1 CDC42EP2 CDC42EP4 CDC42EP5 CDH11 CDH2 CDH3 CDHR1 CDK14 CDK19 CDK5R1 CDK5RAP1 CDKN1A CDKN1B CDKN1C CDKN2C CDO1 CDSN CDYL2 CELA1 CELF2 CEP120 CEP164 CEP41 CEP89 CERCAM CETN2 CFL1 CHCHD6 CHMP1B CHST10 CHST14 CHST2 CHSY1 CHURC1 CIDEB CIRBP CKB CLCC1 CLDN1 CLEC11A CLEC2D CLN3 CLSTN1 CNN2 CNOT2 CNPY2 CNTLN CNTNAP4 COA3 COG1 COG4 COL12A1 COL16A1 COL18A1 COL1A1 COL1A2 COL27A1 COL4A1 COL4A2 COL4A5 COL5A1 COL6A1 COL6A2 COMMD3 COPS8 COPZ2 COQ8B COTL1 CPNE6 CPQ CPSF6 CPT2 CPXM1 CRABP1 CRACR2B CREB3L1 CREB3L4 CRELD1 CRIP2 CRLF3 CRMP1 CRYGS CRYZ CRYZL1 CSNK1G2 CSNK1G3 CSRP1 CSRP2 CTDSP2 CTDSPL CTNNA1 CTNNAL1 CTNNB1 CTPS2 CTSF CTSH CTTN CTXN1 CUEDC2 CUL1 CUL7 CUX1 CXCL16 CXXC1 CYB561 CYB561A3 CYBA CYGB CYP1B1 CYTH3 DAG1 DALRD3 DAPK1 DARS1 DCAF12 DCAF4 DCAF5 DCLK2 DCN DCP1B DCTN4 DCTN6 DCXR DDAH2 DDIT4L DDX3Y DDX50 DECR2 DEGS1 DENND2A DENND2B DENND6B DGCR2 DHX58 DIRAS1 DIS3L2 DISP1 DKK3 DLX1 DLX2 DMWD DNAJC15 DNAJC18 DNAJC30 DNAJC5 DNAJC7 DNALI1 DNASE2 DNM1 DOCK1 DOLK DPEP1 DPT DPYSL2 DPYSL3 DRC2 DRC4 DRD2 DTNA DTX4 DUSP10 DUSP18 DUSP23 DUSP6 DUSP7 DVL2 DYNC2I2 DYNC2LI1 DYRK1B EBF2 EBPL ECHDC2 EDIL3 EDNRA EDNRB EED EEF2 EFEMP1 EFEMP2 EFNB1 EFNB2 EGLN1 EGLN3 EGR1 EGR2 EHBP1 EI24 EID1 EID2 EIF1B EIF3F EIF3M EIF4B EIF4EBP2 EIF4G2 ELK3 ELOC ELP1 EMB EMC9 EMILIN1 EML4 EN1 ENO2 ENOX1 EPHA1 EPHA7 EPHX1 EPM2AIP1 EPS8 ESPN ETV1 EVI5L EXOC4 EXOC7 EXTL2 F8 FAABTP FABP3 FADD FAH FAHD1 FAM110B FAM117B FAM131A FAM13A FAM162A FAM168A FAM171A1 FAM20B FARS2 FAT4 FBXO36 FBXO7 FCGRT FCHSD2 FES FGFR1 FGFR1OP2 FHL2 FIBCD1 FIBP FKBP9 FLT1 FMO1 FMO3 FMOD FNDC3B FNTB FOXG1 FRK FRMD6 FRS2 FSCN1 FUBP1 FUNDC2 FURIN FZD1 FZD2 FZD6 FZR1 GAA GAB1 GABARAP GALNT1 GALNT12 GALNT18 GALR2 GAMT GANAB GAS2 GAS2L1 GATA2 GATA3 GATA6 GATD1 GBF1 GBP1 GBP2 GBP3 GBP6 GCC2 GET1 GGTA1 GIMAP1 GIPC2 GJC1 GLIPR2 GLRX3 GLT8D2 GNA11 GNA12 GNA13 GNAI2 GNAO1 GNAQ GNG11 GNG2 GNG7 GNPDA1 GNPDA2 GNS GOLPH3L GORAB GPC3 GPC4 GPNMB GPR146 GPR153 GPR176 GPR85 GPRASP1 GPRC5B GPSM2 GPX3 GRAMD1B GRAMD4 GREM1 GRPEL2 GSDMD GSE1 GSPT2 GSTA4 GSTM1 GSTM2 GSX2 GTF3C1 GUCA1A GULP1 GYG1 H1-0 H1-10 H2AJ HACD4 HACE1 HACL2 HAUS1 HCFC1R1 HDAC11 HDAC5 HDAC7 HDHD3 HEBP2 HECTD3 HELZ HEXD HEXIM1 HEXIM2 HHAT HIC1 HIGD1A HIKESHI HINT1 HINT2 HINT3 HIP1 HK1 HMG20A HMGCL HMGCLL1 HMGN3 HNRNPA1 HOXA5 HOXA7 HOXC6 HPS1 HPS5 HPS6 HR HS1BP3 HS2ST1 HS6ST1 HSD17B11 HSPA12B HSPA2 HTRA1 HTRA3 HYCC1 HYI ICA1 ID4 IDH1 IDH2 IER3IP1 IFI35 IFIT3 IFITM1 IFT122 IFT22 IFT27 IFT52 IFT81 IFT88 IGDCC4 IGF1 IGF2 IGF2BP1 IGF2BP2 IGF2R IGFBP3 IGFBP4 IGFBP6 IGSF3 IGSF9 IL17RD IL18 IL33R IL4I1 IL7 IMPACT INHBE INO80B INPP5E INSIG2 INTS4 IP6K1 IQCE IRF1 IRF7 IRF9 IRGQ IRX1 IRX2 IRX5 ISL1 ISYNA1 ITGA11 ITGA2B ITGB3BP ITGBL1 ITM2A ITM2B ITPRID2 IVD JAK3 JAM3 JDP2 JMJD1C JUN KANK3 KANK4 KAZALD1 KCNAB1 KCNB1 KCNMB4 KCTD12 KCTD15 KCTD2 KCTD3 KDM3A KDM5B KDM5D KDM6B KHK KIF21B KIF26B KIFAP3 KLF2 KLF4 KLHL10 KLHL17 KLHL22 KLHL7 KLHL9 KRABD3 KRAS L3MBTL3 LARP6 LASP1 LBH LDB1 LDB2 LENG1 LENG9 LGALS3BP LGALS7 LGALS9 LHX8 LIG3 LIMA1 LMAN2L LMNB1 LMOD1 LMTK1 LPL LPXN LRFN3 LRIG3 LRP1 LRP11 LRP4 LRRC15 LRRC28 LRRC57 LRRN3 LRRN4CL LSM10 LTBP3 LTBP4 LTBR LTO1 LUM LYPLAL1 LYRM2 LYSMD2 LYSMD4 LZTR1 MAB21L2 MAF MAGEH1 MAGOHB MAMDC2 MAML1 MAN2A1 MANEA MAP1LC3B MAP2K2 MAP2K4 MAP3K1 MAP3K14 MAPK11 MAPKAPK3 MAPRE3 MARCHF6 MARCKS MARCKSL1 MARK2 MATN2 MATN4 MBOAT2 MBP MCC MCCC1 MCM6 MCTS2 MDM2 MED16 MED23 MEF2C MEGF10 MEIS1 MEIS2 MEN1 MERTK MEST METTL21A MEX3A MFAP2 MFAP3 MFAP4 MGAT3 MGAT4B MGMT MGP MGRN1 MGST1 MGST2 MID1 MIDN MIX23 MLF1 MLKL MMP11 MMP14 MMP16 MMP2 MMP9 MOB3A MORN2 MR1 MRC2 MRPL23 MRPL24 MRPL54 MRPL55 MRPS27 MSLN MSRB2 MTAP MTCH1 MTMR11 MTRF1L MVP MX1 MX2 MXI1 MXRA7 MXRA8 MYADM MYCBPAP MYH10 MYL6B MYLK MYO1B NAB2 NABP1 NAGK NAP1L1 NAPRT NAV1 NAXD NBR1 NCBP2 NCOA5 NCOR1 NDFIP1 NDN NDRG2 NDUFA3 NDUFB5 NDUFC2 NECAB2 NEDD4 NEK4 NENF NEURL1 NFATC1 NFATC4 NFIC NFIX NHERF2 NHSL1 NID1 NID2 NIPSNAP1 NIPSNAP2 NIT1 NLGN2 NME4 NME5 NME7 NNAT NOCT NOL3 NOTCH1 NOTCH3 NPDC1 NPEPL1 NPHP1 NPR2 NPR3 NPTX1 NR2C1 NR2F2 NSMAF NSUN3 NT5M NTN3 NUB1 NUDT16L1 NUP210 NUP98 OAF OAZ2 OBSL1 OCIAD2 OCRL OGFR OGN OLFML2B OR1D2 OS9 OSGEP OSR1 OSR2 P2RX6 P2RY6 P3H3 P4HA1 PACS1 PACS2 PAFAH1B3 PAK1 PALLD PALM PAPOLG PAPSS1 PAQR7 PARD6G PARP12 PARP14 PARP3 PARVA PAX3 PBX3 PCBD2 PCCB PCDH17 PCDH18 PCDH20 PCDH7 PCDHB14 PCDHB16 PCDHB3 PCDHB5 PCDHB9 PCDHGB7 PCDHGC3 PCGF2 PCMT1 PCMTD2 PCYOX1L PCYT1A PCYT1B PDCD4 PDE1A PDGFC PDGFRA PDGFRB PDK4 PDLIM2 PDLIM4 PDZRN3 PEAR1 PEG10 PEG3 PEPD PER1 PES1 PEX19 PEX2 PEX3 PFDN1 PFDN5 PFN2 PGAM1 PGF PGGHG PGLS PHAX PHETA1 PHKB PHLDA2 PHLDA3 PHLDB1 PHTF1 PHYKPL PI4KB PIAS3 PIAS4 PIDD1 PIK3CA PIK3IP1 PIK3R1 PIK3R4 PIP4K2B PIP4P2 PIR PITPNA PITPNM2 PJA1 PKIG PLA2G7 PLAC1 PLAGL2 PLCL2 PLD1 PLD3 PLEKHA2 PLEKHA4 PLEKHG4 PLPP1 PLPP2 PLPP6 PLTP PLVAP PLXDC1 PMAIP1 PMP22 PNCK PODN PODXL2 POFUT2 POFUT3 POFUT4 POLL POLR1F PORCN POSTN POU3F4 POU6F1 PPFIBP1 PPIL2 PPL PPM1E PPP1R14C PPP1R16A PPP1R2 PPP1R3B PPP1R3C PPP1R9A PPP3CC PPP6R3 PRDX3 PRELP PRKAB2 PRKACB PRKAG2 PRKAR1A PRKAR1B PRKCA PRMT2 PROKR1 PRR7 PRRX1 PRSS23 PRTN3 PSKH1 PSMB10 PSMB8 PSMB9 PSME1 PSME2 PSRC1 PTDSS2 PTGES PTGIS PTGR3 PTHLH PTK7 PTN PTP4A3 PTPRB PTPRF PTS PTTG1IP PXDN PYGO1 R3HDM2 RAB11FIP2 RAB15 RAB22A RAB32 RAB36 RAB3IL1 RAB3IP RAB5C RAB9A RABL2A RAC3 RAI1 RALB RALGDS RALGPS2 RALY RAMP2 RAP1B RAP2A RASGRF1 RASL11B RBBP7 RBBP9 RBCK1 RBM4 RBM43 RBM4B RBM5 RBM8A RBMS2 RBMS3 RBP1 RCBTB2 RCN3 RDH14 RECK REEP1 REEP3 REEP5 REG3G RERG REV3L REXO1 RFNG RFTN2 RGMA RGS10 RGS14 RGS17 RHBDD3 RHBDF1 RHOB RHOU RIGI RIN2 RLN3 RNF115 RNF135 RNF14 RNF144A RNF145 RNF19A RNF2 RNPEP RNPEPL1 RPE RPGRIP1L RPL22 RPL22L1 RPL27A RPL29 RPL30 RPRM RPS15 RRAD RRAS2 RREB1 RSAD2 RSRC1 RTKN RTL6 RTN2 RTP4 RUFY1 RUNDC1 RUNX1 RUNX1T1 RWDD3 RXYLT1 S100A1 S100A10 S100A4 S100A6 S1PR3 SALL2 SAMD14 SAMD9L SAR1A SASH1 SATB1 SCAMP4 SCARA3 SCARA5 SCARF2 SCCPDH SCD5 SCG2 SCIN SCLY SCP2 SCRN1 SCUBE3 SDF2 SEC16B SEC23A SELENOM SELENOW SEMA3F SEMA4B SEMA4G SEMA5A SEPTIN5 SEPTIN8 SEPTIN9 SERINC1 SERPINF1 SERPING1 SERTAD2 SERTAD3 SERTAD4 SESN1 SESN2 SETD1B SETD5 SFRP1 SFT2D2 SFXN3 SFXN4 SFXN5 SGPL1 SGSH SGSM2 SH3BP5L SH3KBP1 SH3PXD2B SH3RF3 SH3TC2 SHOX2 SHPRH SIPA1 SIRPA SIRT1 SKP1 SLAMF8 SLC14A1 SLC16A11 SLC16A13 SLC16A4 SLC16A9 SLC17A6 SLC19A2 SLC1A3 SLC1A4 SLC24A3 SLC25A1 SLC25A23 SLC25A3 SLC25A36 SLC25A45 SLC27A1 SLC27A3 SLC29A3 SLC2A3 SLC35E3 SLC38A10 SLC38A4 SLC39A11 SLC40A1 SLC4A3 SLC66A3 SLC67A1 SLC6A15 SLC6A6 SLC8A1 SLU7 SLX4 SMAD3 SMARCA1 SMARCA2 SMARCAL1 SMARCB1 SMARCE1 SMO SMTN SNAI3 SNAP29 SNAPIN SND1 SNN SNRPA SNX3 SNX4 SNX5 SNX6 SOAT1 SORBS3 SORL1 SORT1 SOX9 SP140 SPARC SPARCL1 SPART SPECC1L SPIN2A SPON2 SPRED1 SRC SRPX SRPX2 SRSF3 SS18 SSBP3 SSPN ST3GAL6 ST6GAL1 ST6GALNAC2 ST7L ST8SIA2 STAT1 STAT2 STAU2 STK25 STRA6 STT3B STXBP2 STYX SUCLG2 SUFU SWAP70 SYAP1 SYTL4 TADA1 TAP1 TAP2 TAPBP TAX1BP3 TBC1D2B TBC1D9B TBX1 TBX18 TBX20 TCAF2 TCEA3 TCF12 TCF3 TCF4 TCF7L2 TCN2 TCTN3 TDRD7 TDRKH TENM4 TERF2 TES TEX264 TEX9 TFAM TFPI TGFB1I1 TGFB3 TGFBI TGFBR1 TGFBR2 THAP12 THAP4 THBS2 THRA THTPA THUMPD1 THY1 TIGD2 TIMP2 TK2 TKFC TLCD1 TLCD5 TLE2 TLE4 TLE5 TLK2 TMCC2 TMED10 TMEM106A TMEM126B TMEM134 TMEM138 TMEM141 TMEM150A TMEM17 TMEM177 TMEM63A TMEM9 TMEM98 TMSB4X TNFRSF11B TNIP1 TNN TNNT1 TNRC6A TNRC6C TOMM22 TOMM40 TOP3B TOR3A TPCN2 TPGS1 TPM2 TPP1 TPP2 TPST1 TRAK1 TRAP1 TRAPPC6A TRERF1 TREX1 TRIB2 TRIM11 TRIM21 TRIM37 TRIM8 TRIOBP TRO TRPT1 TRPV2 TRRAP TSC22D3 TSC22D4 TSKU TSPAN14 TSPAN18 TSPAN3 TSPAN6 TSPYL1 TTC3 TTC5 TTC8 TTYH3 TUBB2B TUBGCP2 TUG1 TULP2 TXLNA UBA7 UBE2L6 UBE2N UBE2Q1 UBE3B UBTD2 UGCG UGT1A10 ULK2 UNC5CL USE1 USF1 USP11 USP25 USP47 UTY VAMP4 VAMP5 VANGL2 VASN VCAM1 VCL VDAC1 VEGFD VHL VPS33A VPS37D VPS4A VPS53 VRK3 VWA5A WASHC3 WLS WNK1 WNT10A WNT5B XBP1 XPA XPC XPNPEP2 XYLT2 YEATS2 YEATS4 YIF1A YIPF5 YWHAB YWHAE ZBTB24 ZBTB45 ZCCHC14 ZCCHC18 ZDHHC17 ZDHHC4 ZEB1 ZFAND1 ZFAND6 ZFAT ZFHX2 ZFHX3 ZFHX4 ZFP36L1 ZFP37 ZFP41 ZFP42 ZFP57 ZFP62 ZFR ZFYVE1 ZHX1 ZHX3 ZKSCAN1 ZKSCAN3 ZMAT3 ZMAT5 ZMYND8 ZNF148 ZNF219 ZNF235 ZNF292 ZNF496 ZNHIT2 ZNRD2 ZRSR2 ZYX

Column: NIHMS251599-supplement-2.xls-down-regulated-Unnamed_7
Caption: Chi-Square Test (http://people.ku.edu/~preacher/chisq/chisq.htm), respectively. The list of all genes analyzed is provided in the **supplementary dataset**
Genes (44): AMIGO2 AOC3 CRYGS CXCL16 CYP1B1 DHX58 EFNB1 FHL2 FMO1 FMOD GBP3 GBP6 GIPC2 GPC3 HOXC6 IFI35 IFIT3 IGF1 IRF7 KANK4 LGALS3BP LGALS9 LHX8 LMOD1 LPL MAB21L2 MATN4 MEGF10 MEST MYLK NPEPL1 PARP14 PDE1A PLPP1 PRELP PSMB9 RIGI RSAD2 SCARA5 SFRP1 SH3TC2 TLE2 UBE2L6 VEGFD

Column: NIHMS251599-supplement-2.xls-down-regulated-Unnamed_12
Caption: Chi-Square Test (http://people.ku.edu/~preacher/chisq/chisq.htm), respectively. The list of all genes analyzed is provided in the **supplementary dataset**
Genes (43): ADAR AMIGO2 CLDN1 CLEC11A CRYGS CXCL16 CYP1B1 DDIT4L DHX58 DPEP1 FHL2 FMOD GBP3 GBP6 GIPC2 IFI35 IFIT3 IGF1 IRF7 ISYNA1 KANK4 LGALS3BP LMOD1 LPL LTBR MATN4 MEGF10 MEST MID1 MYLK NPR3 PARP14 PDE1A PLPP1 PRELP PRR7 PSMB8 PSMB9 RSAD2 SCARA5 SFRP1 SLC24A3 UBE2L6

Column: NIHMS251599-supplement-2.xls-down-regulated-Unnamed_17
Caption: Chi-Square Test (http://people.ku.edu/~preacher/chisq/chisq.htm), respectively. The list of all genes analyzed is provided in the **supplementary dataset**
Genes (31): AMIGO2 CRYGS CXCL16 CYP1B1 DHX58 FHL2 FMOD GBP3 GBP6 GIPC2 IFI35 IFIT3 IGF1 IRF7 KANK4 LGALS3BP LMOD1 LPL MATN4 MEGF10 MEST MYLK PARP14 PDE1A PLPP1 PRELP PSMB9 RSAD2 SCARA5 SFRP1 UBE2L6
